Gene lists read by software from the paper's tables and supplementary files (Rummagene). Names were converted to human gene symbols, whatever the organism studied; row order is not kept.

Genes (7): PRDX5, PKM, CTU2, SARS1, MOCS3, GAPDH, USP15
Column: v1.xml-Table_2-Substrate

Paper: PMC13605019
